Gene lists read by software from the paper's tables and supplementary files (Rummagene). Names were converted to human gene symbols, whatever the organism studied; row order is not kept.

Genes (6): F3 F5 F8 ATP5PF F7 F2
Column: IDRD_29_2058651.nxml--Run; IDRD_29_2058651.nxml--Batch
Caption: 23 simple full factorial design was used to determine optimal levels of these variables. **Table 2**  Formulations batches of Entacapone–NLCsF1F2F3F4F5F6F7F8

Paper: PMC8986208
